Gene lists read by software from the paper's tables and supplementary files (Rummagene). Names were converted to human gene symbols, whatever the organism studied; row order is not kept.

Genes (7): BMAL1, CRY2, CSNK1E, BHLHE40, CSNK1D, CLOCK, CRY1
Column: Table_1.docx-0-Gene
Caption: single nucleotide polymorphisms (SNPs) or variable number of tandem repeats (VNTR, see Supplementary Table **1**)  Click here for additional data file

Genes (7): RORA, RORB, TIMELESS, NR1D1, PER3, VIP, NPAS2
Column: Table_1.docx-1-Gene
Caption: single nucleotide polymorphisms (SNPs) or variable number of tandem repeats (VNTR, see Supplementary Table **1**)  Click here for additional data file

Paper: PMC6115502
